Paper: PMC9925748
Source: Rummagene, which extracts columns of genes from supplementary tables. Genes are given as human symbols even where the study used another organism, and not in the table's order.

Column: 41467_2023_36296_MOESM5_ESM.xlsx-Figure_2-Subtype_signatures_from_Moffitt_et_al_2
Caption: (Any signature gene sets referenced in this paper can be found in Supplimentary Data **3**)  Supplementary Data 3
Genes (24): AGR2 REG4 TSPAN8 ANXA10 CDH17 CEACAM6 SPINK4 KRT20 MYO1A TFF3 ST6GALNAC1 TFF2 FAM3D TFF1 CYP3A7 CTSE PLA2G10 VSIG2 CLRN3 PRR15L LGALS4 BTNL8 AGR3 LYZ

Column: 41467_2023_36296_MOESM5_ESM.xlsx-Figure_2-Unnamed_1
Caption: (Any signature gene sets referenced in this paper can be found in Supplimentary Data **3**)  Supplementary Data 3
Genes (23): S100A2 AREG KRT17 KRT7 CST6 ANXA8L1 LEMD1 SACK1A DHRS9 VGLL1 KRT6A KRT15 SCEL GPR87 FGFBP1 SERPINB4 SPRR3 CTSV SERPINB3 SLC2A1 LY6D SPRR1B TNS4

Column: 41467_2023_36296_MOESM5_ESM.xlsx-Figure_3-CAF_signatures_adapted_from_Elyada_et_al_9
Caption: (Any signature gene sets referenced in this paper can be found in Supplimentary Data **3**)  Supplementary Data 3
Genes (16): ACTA2 IGFBP7 CST1 TAGLN HOPX MMP11 POSTN GRP TPM2 MYL9 CTHRC1 COL10A1 INHBA TPM1 CALD1 BGN

Column: 41467_2023_36296_MOESM5_ESM.xlsx-Figure_3-Unnamed_1
Caption: (Any signature gene sets referenced in this paper can be found in Supplimentary Data **3**)  Supplementary Data 3
Genes (84): PTX3 EFEMP1 SGK1 CLU UGDH PLA2G2A BDKRB1 ABL2 IL6 GPRC5A MCL1 GFPT2 PLAC9 SOCS3 S100A4 ADAMTS1 ANXA1 GSN MT1E SRPX KLF4 LMNA NR4A1 NR4A3 TNFAIP6 CFD ADH1B PNRC1 NFKBIA C3 NNMT IGF1 MT1A MEDAG PIM1 SOD2 MGST1 CCN5 CXCL14 FBN1 JUND CCDC80 DPT THBS1 CXCL1 CEBPD GPX3 UAP1 FGF7 MT2A MYC MFAP5 FSTL1 ARC FBLN5 TPPP3 EMP1 PI16 KDM6B FBLN2 FBLN1 DUSP1 S100A10 MT1X HAS2 APOE PTGDS OGN CILP HAS1 RGCC CXCL2 CCL2 CEBPB CXCL12 IGFBP6 CXCL8 RASD1 ITM2A TNXB CPE NAMPT FOSB ZFP36

Column: 41467_2023_36296_MOESM5_ESM.xlsx-Figure_3-Unnamed_2
Caption: (Any signature gene sets referenced in this paper can be found in Supplimentary Data **3**)  Supplementary Data 3
Genes (45): CXCL5 HLA-DQB2 KRT7 SERPINB2 SLPI HLA-DOA ENPP2 EZR CALCA HLA-DMA HLA-DRB1 UPK1B SPINT2 HLA-DRB5 HLA-DQB1 NR1D1 DMKN HLA-DMB LGALS7 HLA-DOB KRT8 ARHGDIB CAV1 UPK3B HLA-DQA1 HLA-DRB3 CLU NKAIN4 CD74 HLA-DRA HLA-DPA1 PTGIS FTH1 NHERF1 HLA-DRB4 GPM6A HLA-DPB1 HSPB1 KRT19 HLA-DQA2 ANGPTL7 KRT18 SDC4 CXADR MSLN

Column: 41467_2023_36296_MOESM5_ESM.xlsx-Figure_4-Signatures_from_Li_et_al_10
Caption: (Any signature gene sets referenced in this paper can be found in Supplimentary Data **3**)  Supplementary Data 3
Genes (29): RIPOR2 KLRF1 STK38 FCGR3A PLEK EFHD2 SELL SPON2 GNLY TGFBR3 PLAC8 EMP3 ARL4C SORL1 FCRL6 SAMD3 CD300A FGFBP2 S1PR5 IL7R S1PR1 CX3CR1 C1orf162 FGR KLRG1 C1orf21 CCND3 KLRB1 BIN2

Column: 41467_2023_36296_MOESM5_ESM.xlsx-Figure_4-Unnamed_1
Caption: (Any signature gene sets referenced in this paper can be found in Supplimentary Data **3**)  Supplementary Data 3
Genes (29): RDH10 HAVCR2 ITGAE LYST TNS3 ENTPD1 PTMS LAG3 PDCD1 CD7 GBP2 FAM3C TNFRSF9 CXCL13 SNAP47 CTLA4 DGKH MYO7A PAG1 RAB27A AKAP5 CSF1 KIR2DL4 CCL3 PHLDA1 CD27 IFNG GALNT1 TNFRSF1B

Column: 41467_2023_36296_MOESM5_ESM.xlsx-Figure_5-M1_M2_polarization_signatures_from_Azizi_et_al_11
Caption: (Any signature gene sets referenced in this paper can be found in Supplimentary Data **3**)  Supplementary Data 3
Genes (39): HLA-DQB1 TNF HLA-DRB1 CD80 HLA-DRB5 HLA-DQB2 IL23A HLA-DQA2 IL6 IRF1 LY75 HLA-DOB HLA-DPB1 CD86 IDO1 CXCL9 CXCL10 CD14 CSF1R HLA-DQA1 CXCL11 NOS2 HLA-DPA1 CD40 MARCO FCGR1A PTPRC HLA-DMB CCR7 HLA-DRA KYNU IRF5 CD68 IL1A IL12A IL1B HLA-DMA CCL5 HLA-DOA

Column: 41467_2023_36296_MOESM5_ESM.xlsx-Figure_5-Unnamed_1
Caption: (Any signature gene sets referenced in this paper can be found in Supplimentary Data **3**)  Supplementary Data 3
Genes (55): CCL18 LY75 PDCD1LG2 MSR1 TGFB2 CSF1R MMP9 CD163 HLA-DRB1 CD14 IL10 IL4R ARG1 VEGFA FN1 TNFSF12 TGFB1 ARG2 VEGFC CD68 CD274 HLA-DRA CCL13 CTSB CCL20 MARCO CTSD CCL17 CST3 CD276 VEGFD FCER2 CCL24 LYVE1 CTSA FASLG CCL4 WNT7B MRC1 EGF IRF4 VEGFB CLEC7A CCL22 TNFSF8 IL1RN VTCN1 PTPRC MMP14 MMP19 HLA-DRB5 TGFB3 IL1R2 FCGR2A CD200R1

Column: 41467_2023_36296_MOESM5_ESM.xlsx-Figure_5-Unnamed_3
Caption: (Any signature gene sets referenced in this paper can be found in Supplimentary Data **3**)  Supplementary Data 3
Genes (25): FGFR1 CCNE1 JAG1 STC1 PDGFA FYN FGF18 VEGFA VCAN EZH2 MMP9 EDN1 CD44 VAV2 PTK2 TNFAIP6 CCND2 JAG2 ITGAV TYMP SPP1 NOTCH1 HEY1 E2F3 CXCR4

Column: 41467_2023_36296_MOESM5_ESM.xlsx-Supplementary_Figure_2-Subtype_signatures_adapted_from_Raghavan_et_al_1
Caption: (Any signature gene sets referenced in this paper can be found in Supplimentary Data **3**)  Supplementary Data 3
Genes (30): EMP1 CSTA KRT17 PTPN13 GAPDH YBX3 GJB5 SACK1A MT2A SLC2A1 S100A2 DHRS9 AHNAK2 KRT5 MTSS1 KRT7 LY6D FLNA PKP1 KRT19 KRT6A SPRR1B CD109 SEMA3C CAV1 CAST AQP3 COL7A1 KRT13 SLITRK6

Column: 41467_2023_36296_MOESM5_ESM.xlsx-Supplementary_Figure_2-Unnamed_1
Caption: (Any signature gene sets referenced in this paper can be found in Supplimentary Data **3**)  Supplementary Data 3
Genes (28): RILPL2 DPYSL2 ALPK3 IGFBP3 NFAT5 LAMB2 ECE1 KRT23 WFDC2 SYNE2 CX3CL1 PGGHG INPP4B SERPINA1 HOXB2 BAIAP3 SLC60A1 ARHGAP45 TMEM139 CAMK2N1 TNFAIP2 TSHZ2 MEGF6 VCAM1 PADI1 KLF6 CXCL14 TIMP2

Column: 41467_2023_36296_MOESM5_ESM.xlsx-Supplementary_Figure_2-Unnamed_2
Caption: (Any signature gene sets referenced in this paper can be found in Supplimentary Data **3**)  Supplementary Data 3
Genes (30): BCAS1 CEACAM6 SPINK1 AGR3 CYSTM1 FAM3D PRSS3 CLDN18 SLC44A4 CAPN5 ANXA13 S100A6 ALDH2 TSPAN8 REG4 ONECUT2 TFF3 VSIG2 GPX2 AGR2 LYZ ANXA10 CDH17 TFF1 MUC13 CEACAM5 IL1R2 LGALS4 TFF2 CTSE

Column: 41467_2023_36296_MOESM5_ESM.xlsx-Supplementary_Figure_3-pEMT_signature_from_Puram_et_al_6
Caption: (Any signature gene sets referenced in this paper can be found in Supplimentary Data **3**)  Supplementary Data 3
Genes (50): INHBA SLC7A8 PDLIM7 PTHLH C1S VIM ACKR3 TNC PDPN LTBP1 COL1A1 DHRS7 SEMA3C PSMD2 EXT2 SERPINE1 COL4A2 TNFRSF6B P4HA2 CAVIN3 HERPUD1 CAV1 ACTN1 CD63 ITGA5 FHL2 SLC39A14 LGALS1 LAMC2 TGFBI LAMB3 THBS1 DKK3 CDH13 EMP3 PRSS23 SLC31A2 ANXA5 COL17A1 COL5A2 TIMP3 IGFBP7 ITGB1 MMP1 MMP2 MMP10 TPM1 PLAU ITGB6 LAMA3

Column: 41467_2023_36296_MOESM7_ESM.xlsx-Treatment_Naive-gene_a
Caption: DCs in naïve and treated samples (Fig. 7A; more detailed results in Supplimentary Data **5**)  Supplementary Data 5
Genes (425): ADORA2A CCL5 CCRL2 DLK1 EPHB4 CCL11 TNFSF13 ADCYAP1 PF4 COL9A2 HLA-G VTN FAM3C ADRB2 TGFB1 COL21A1 KNG1 JAM2 WNT7B DLL4 FLT1 CLEC2B CXCR6 COL10A1 CCL4 C5AR1 PTGER3 LGR4 DLL1 NTF3 SELP CD72 CCL8 LAIR1 LGALS9 GDF11 GPR37 APELA PROS1 CCL24 NRG2 CALCA CCL3 KISS1 IGF2 NECTIN1 COL3A1 CD27 TNFRSF13B COL5A2 COL28A1 HLA-A TNFSF12 CXCR2 COL22A1 CALCR ACKR1 APP NPR2 IL15 EDN2 FFAR2 JAM3 SPN MET TNFRSF8 CXCL5 COL1A1 GAST DSG2 CCL19 WNT1 COL4A1 HLA-DRB1 BMP2 GPR37L1 PDGFRA BDNF CADM3 BTC FZD7 TEK LTA FGFR3 THBS1 CD44 CXCL8 DLL3 PPY EFNB2 EPHA1 IL13 CCL4L2 NOTCH1 L1CAM COL8A1 CXCL13 CRLF2 RSPO2 RSPO3 ANGPT2 CD40 DPP4 GRN TNF RLN2 NECTIN2 NRP2 KDR GP1BA THY1 NGF SIRPA FGFR4 SAA1 FGF7 CD96 PTHLH CCL2 CD2 NRP1 TNFRSF6B EFNA5 FGF18 RLN1 INHA FPR2 COL7A1 COL19A1 NCR3 FZD6 TNFSF18 CCL3L3 PPBP CXCL2 FGF2 LRP6 COPA NRTN GRP CCL25 COL1A2 TFF1 LRP1 COL11A1 GLP2R COL11A2 TNFRSF10C GRIN2A PODXL CD6 CCR7 TNFSF9 CSF2 PTPRC INSL3 GALR2 PLXNC1 ALOX5 LRP5 WNT2B COL16A1 CD47 CADM1 LAMP1 NRG3 IL37 IL16 CCL21 IGF1 CD80 WNT5A SEMA7A SCGB3A1 LAMC1 VEGFA WNT3 CCR8 ROS1 FN1 CSF3 EFNA4 EREG CEACAM5 HLA-F TNFRSF17 CXCL3 AGT CD52 PLXNB1 TNFRSF1B MDK CD70 EPHA3 EDA ICAM2 COL15A1 IGFL2 BMP7 COL17A1 IDE PLG COL18A1 IGFL1 CD226 EPHA4 ACKR2 CXCL12 F11R KIT FBN1 ADORA2B NOTCH2 OXT VWF PLXNB2 NMU CCR3 ERBB3 CD74 PDGFA NCAM1 LAMA3 CD1D CXCL11 CD55 MIF COL4A5 MERTK TYRO3 PVR EGFR PLD2 PDGFRB TTR ICAM4 COL4A3 GHRHR TIGIT COL6A3 EPHB2 MADCAM1 ADGRL1 FGFR2 EFNA1 FPR3 GPR75 HLA-C GUCY2C FGF19 FGF10 CD160 PGRMC2 HLA-DPB1 F2 CD46 CCR1 LILRA4 CCR5 TNFSF10 ESAM CMKLR1 TG BTLA FGFR1 TNC CHRNA7 CRTAM COL5A3 SEMA3E SELE CX3CR1 F10 C5 TBXA2R CEACAM6 TFRC IAPP GPR25 TNFRSF10B GCG SEMA4A COL5A1 LTBR FCGR2A TGFB2 ERBB4 COL9A3 CSF1 FGF1 NPR3 SELL TNFSF15 GPR19 PTN PLA2G2A NTSR1 SSTR1 EFNA2 CTLA4 BMP8B COL6A1 VGF EGF OMD XCL1 CCR10 COL9A1 CCL7 ADORA1 ACE2 COL4A4 COL12A1 CSF1R VSTM1 COL24A1 IL1B HLA-E IFNG JAG1 TNFSF4 EPHA2 CDH1 TNFRSF1A CD8A MMP2 HLA-B IFNL1 RSPO4 CCR2 APLNR WNT7A NAMPT SPP1 KLRB1 IL6 CXCR3 COL13A1 NRG1 CSPG4 MST1 C3 PDCD1 IL4 ARTN VCAM1 CD28 WNT2 COL14A1 TSLP AXL CORT PLAUR CCR4 CXCL1 CALCB FLT3 CEACAM1 LGR5 COL8A2 CCL22 KIR2DL3 FLT4 DSC2 NOTCH3 ADGRG5 PTGIR ICAM3 COL27A1 PDGFB FGF3 SCT TNFSF11 POMC NOTCH4 CD48 XCR1 TGFB3 HLA-DPA1 IFNE FGF5 TNFRSF11B GDF9 COL4A6 COL6A2 CXCL17 EPHB1 TNFSF14 ACKR3 ADORA3 SEMA5A CXCR1 NTF4 TIMP1 CXADR FAS TNFRSF13C ICOSLG EPHB3 EFNA3 ANXA1 GRIN2D TNFRSF10A COL4A2 CXCL10 CD40LG WNT4 INS CCR6 DSC1 EPOR PECAM1 LEP VEGFD CD99 CCN6 EPHB6 CD200 HGF GALR3 NTRK1 FCER2 NPR1 NGFR ICAM1

Column: 41467_2023_36296_MOESM7_ESM.xlsx-Treatment_Naive-gene_b
Caption: DCs in naïve and treated samples (Fig. 7A; more detailed results in Supplimentary Data **5**)  Supplementary Data 5
Genes (419): EPHA3 LGR6 CD58 NMUR2 ADCYAP1R1 NTF3 NPY5R IL7 HGF CELSR2 CCL14 MRC2 TGFA CD86 IL15 SCGB3A1 PGF PDGFRB INHBB TYRO3 F2 GRPR CX3CL1 RAET1G EFNA4 GLG1 FGF5 APLN CD40LG HAVCR2 DPP4 CCL19 VEGFB FLT3LG KIR3DL2 CR2 NECTIN3 FAM3C ACKR3 SPN FGFR1 PDGFD CD1D CD47 DDR1 ADGRE5 CXCL12 KITLG KLRC2 NPPC CADM4 CCL23 SIRPA IL10 KIR2DL3 CCR4 CD38 SORT1 CKLF ERBB3 IL34 CXCR5 CD209 IL1A IL1RN NRG1 SEMA4D ENTPD1 EFNB3 IL4 PDGFRA RAET1L XCL1 FPR2 CSF3 CCR7 CCL2 ESAM P2RY6 FZD2 FGFR4 FZD10 BAG6 CCR10 CNR2 LILRB1 SEMA3A NTS BMPR1A EPHA2 BMP4 CSF2 EPGN CCR1 NGFR MRC1 CD226 COLEC12 GDF10 NCR3LG1 CNTF GRN FPR1 FGF3 ADM2 CCL20 GPI IL13RA2 CCL8 CEACAM5 WNT3 ANGPT1 CD274 PTPRS EPHB3 TNFRSF18 CSF1 CCL5 ADGRV1 BMP8A EDAR SSTR1 LCK C5AR2 FAM3B EDNRA ERFE PTH2R CCL13 IDE RPS19 PLXND1 JAG2 SEMA3C HRH1 CCL18 TNFRSF14 CLCF1 ALK JAG1 SIRPG PSAP DAG1 TEK PTN EGF SELPLG CD244 IGF1R EDA2R SELE MST1R APP MARCO CCR3 NOTCH3 GAL CCL4 COPA CEACAM1 IL26 EGFR KISS1R CD177 ADGRG3 GPRC5D EFNA5 INSR C3AR1 HBEGF CCL4L2 IGFLR1 SST AGER MC1R VIPR2 XPR1 IL24 CEACAM6 BTC LSR EPHA1 PLAUR CCL3L3 EPHB2 LILRB2 SEMA3F SLURP1 ULBP3 MIF IL33 CCL7 FGFRL1 GUCA2A CCL26 FZD3 GHRL CCL28 BMP6 RAET1E CXCL5 CXCR2 ITGAL ACKR4 L1CAM VEGFC TNFRSF9 SEMA7A DLL3 DLK1 RSPO2 EPHB1 EPHA4 LILRB4 EPB41L1 FGF9 TGFBR3 IL11 NTRK2 OXTR IL16 CXCR1 CADM3 ROR1 CCR9 TNFSF8 IL1B FGFR2 IGF2R EPHA7 TNFRSF17 TNFRSF10D BST2 BMP2 FGF7 ADRB2 RETN CCL17 PDGFC GDF7 SELL CD24 KIR2DL1 LDLR VWF IL18 TNFRSF11A DLL4 TNFSF10 NTRK1 APLNR VSIR SEMA4C BMP5 KLRC1 TNFRSF6B CAMP VEGFA CLEC2D C5AR1 VIPR1 BMP3 ADGRG5 KIR3DL1 TNFRSF12A FZD5 JAM3 SIGLEC10 CCL3 NETO2 LEPR PLXNB3 PDCD1LG2 CSF1R CCR2 CD34 NOTCH1 EPHB4 CD44 CELSR3 HEBP1 OGN IL15RA IL19 NECTIN4 CXCL16 TNFRSF1B KLRF1 NAMPT TNFSF13B TNF SLC7A1 CXCL9 CD96 SORL1 NTRK3 BMP7 FZD8 XCL2 AREG MET GRIN2C ARF1 IL17C IL37 CD22 ANTXR1 TNFRSF1A BDKRB1 CALCR NCAM1 FPR3 SEMA4G DSC3 F11R GAS6 IL1RAPL1 RSPO3 IL13 FAS RYK RXFP1 BDNF CADM1 NMUR1 SCTR TNFRSF4 ULBP2 FLT4 FLT1 NECTIN2 GPR35 NOTCH4 ALB INSL3 ERBB4 TNFSF9 LRP1 TGFB1 CD200R1 ENHO IL21 ROR2 RIPK1 NECTIN1 ULBP1 CXCR3 ICOS RSPO4 GDF6 AXL NRG4 CD83 CXCR4 CCR5 NOTCH2 PTH1R SIGLEC1 ALOX5AP SMO FZD1 IL2 CCL11 CCN3 KDR ADM HLA-E ASGR1 VSTM1 LGR4 WNT5A EFNB1 AGTR1 AIMP1 FASLG GUCA2B FZD4 TIGIT KL GPRC5B IL6 GDF11 EFNA3 KLRG1 LTBR PTPRK SLC1A5 PTPRR RARRES2 PTPRZ1 OSM SLAMF1 INHBA MS4A4A KLRK1 FGFR3 CD80 LIF ALCAM EFNB2 CD70 TNFRSF25 NTF4 LTB PILRA CCL15 PTGER4 CSF3R GCG SEMA6D CCR8 ACKR1 TNFSF13 DSG2 TMEM219 TNFSF11 CD36 WNT4 CXCL6

Column: 41467_2023_36296_MOESM7_ESM.xlsx-Treated-gene_a
Caption: DCs in naïve and treated samples (Fig. 7A; more detailed results in Supplimentary Data **5**)  Supplementary Data 5
Genes (423): CMKLR1 COL27A1 ICAM1 LRP5 COL17A1 SEMA3E EFNA2 CXCR6 COL6A3 EFNA4 PVR CCL4 AXL TNFRSF1A TNFSF15 IL4 LGR5 TNFRSF10C LAMA3 ICAM3 GP1BA TYRO3 COL9A1 PGRMC2 CALCR FLT3 VCAM1 KLRB1 CSPG4 CD52 COL6A2 COL13A1 HLA-DRB1 PLXNB1 NPR3 ACKR2 TNFSF9 TNFSF11 COL4A5 IL13 KIR2DL3 NOTCH1 BDNF ADORA3 CD99 PECAM1 CADM3 TNFSF10 EPHA2 NOTCH4 GPR37L1 C3 JAM2 CXADR TNFRSF10A TIMP1 NTSR1 TNFRSF11B GRIN2D CCL3 CCL25 HLA-C CCL7 FGFR1 IL6 COL8A2 THY1 FZD7 COL10A1 C5 EPHB3 IGF1 COPA CCR4 GCG CSF2 PDGFRA FN1 LAMP1 CCR1 NOTCH3 ANGPT2 CHRNA7 CADM1 LRP1 IL37 ACKR1 CCR3 CCR8 BTC LGALS9 VTN PTGER3 FCGR2A CCR7 COL5A2 WNT4 TNF SAA1 FGF5 MET EREG ADORA2A NAMPT COL4A6 TNFRSF13B F11R CXCL5 NGFR WNT3 ERBB4 EPHA4 CSF1 GPR19 DPP4 CD47 CCL3L3 COL4A1 FGF1 HLA-F COL28A1 DLL4 CXCL3 TNFSF14 TEK SELP GUCY2C ARTN TNFRSF8 ICAM2 CXCL12 COL6A1 LILRA4 FAS ACKR3 GALR2 ADCYAP1 CCL21 CEACAM1 NRP1 ROS1 FBN1 COL16A1 CXCL11 IGFL2 SEMA4A CXCL1 NCR3 PPBP LGR4 GALR3 ESAM CD55 RSPO2 TNFRSF6B CXCR3 CEACAM5 BMP2 SCT COL14A1 PLXNB2 CD96 COL21A1 VWF GRN COL4A4 TNFSF12 CD27 EDN2 TBXA2R INS FGF10 PTGIR FGFR4 CD80 INHA FPR3 CCR5 KISS1 EPHB6 CD8A CD48 PLD2 NRG1 PDCD1 IFNE HLA-E LRP6 GPR25 TFF1 COL15A1 CD72 VEGFA TNFRSF13C BTLA CD6 HLA-G TNFRSF10B FGFR2 DLL1 GDF9 EGF EFNA1 ANXA1 KNG1 MMP2 WNT1 PF4 CD2 CTLA4 MADCAM1 PTN NPR2 CRTAM PPY BMP8B RSPO3 DLK1 LAIR1 IL1B TTR GLP2R NGF COL5A1 CD40LG CLEC2B RLN1 SCGB3A1 SPN CD70 FGF2 CCR10 FGF7 COL19A1 CD1D PDGFA NECTIN1 COL5A3 CD74 CXCL10 ADORA1 PLAUR TG AGT COL24A1 EFNA5 IL15 COL12A1 HLA-DPA1 MDK COL9A3 GPR37 BMP7 CDH1 SSTR1 NTF3 ADORA2B GRP CXCL13 DSC2 CXCR2 HLA-A CEACAM6 FPR2 THBS1 APELA WNT7B OXT JAM3 CORT EPHA3 SPP1 INSL3 COL8A1 TFRC CALCB MIF CCRL2 EPOR IFNG CXCL8 NRP2 LTBR TGFB1 FGFR3 FGF18 CXCR1 FFAR2 CXCL2 NOTCH2 JAG1 CXCL17 NPR1 TIGIT ADRB2 C5AR1 FZD6 EFNB2 PODXL EGFR CSF1R NTRK1 POMC APLNR NRG2 HLA-B NCAM1 PDGFRB TNFRSF17 EDA F10 CCL11 SEMA7A CD200 COL9A2 ALOX5 FCER2 PTPRC VGF CCL19 F2 WNT2B CSF3 PLA2G2A XCR1 HGF VSTM1 CCL24 IGF2 DSG2 FLT1 CCL5 OMD SELL CD40 LTA IFNL1 EPHB4 CCL2 COL18A1 TSLP NRG3 CCL8 NTF4 GDF11 WNT7A CALCA CX3CR1 GAST CD44 TNFSF4 WNT5A EFNA3 SEMA5A FGF3 COL1A2 CCR2 ADGRL1 COL1A1 CD160 IGFL1 ERBB3 PROS1 ICAM4 CCN6 IL16 COL3A1 SELE DSC1 NMU FLT4 RLN2 LAMC1 EPHB2 LEP CCL4L2 COL7A1 ACE2 CD46 XCL1 TGFB3 GRIN2A CD28 CCL22 TNFSF13 PDGFB ADGRG5 TNFRSF1B EPHA1 COL11A2 PLXNC1 SIRPA IAPP ICOSLG PTHLH KIT CCR6 COL11A1 WNT2 COL4A2 RSPO4 DLL3 GPR75 KDR APP L1CAM COL22A1 TNFSF18 MERTK VEGFD NECTIN2 MST1 TNC FAM3C GHRHR CD226 CRLF2 FGF19 EPHB1 IDE COL4A3 HLA-DPB1 TGFB2

Column: 41467_2023_36296_MOESM7_ESM.xlsx-Treated-gene_b
Caption: DCs in naïve and treated samples (Fig. 7A; more detailed results in Supplimentary Data **5**)  Supplementary Data 5
Genes (417): CALCR CCR2 VIPR1 TNFRSF18 HRH1 LGR4 BMP4 RAET1E PTH1R NECTIN4 OSM MS4A4A LTBR GRN ADM2 PTH2R CLCF1 HEBP1 EPHA3 ADM EFNB1 HAVCR2 EFNA5 TGFB1 PSAP GPRC5D XCL2 RARRES2 NOTCH2 EDA2R FZD5 BST2 CD86 APP CCR9 LSR FGFR1 PDGFRA CCL4 NRG4 CD44 TNFSF9 EFNA4 CCL5 ENTPD1 PGF ULBP2 IL1RN GPI TIGIT CD226 COPA CXCL6 SEMA4G FGFRL1 FASLG TYRO3 TNFSF13B C3AR1 BAG6 CXCL9 TNFRSF9 ERBB3 CD22 RAET1L DLK1 RIPK1 VEGFA CCL17 NOTCH1 ALK CD36 IL26 LTB EPB41L1 JAG2 ROR1 C5AR2 TNFSF10 ADRB2 CXCL16 FZD2 DSC3 APLN SEMA3A EDNRA CCR5 SEMA6D IL24 LILRB1 BMP3 KIR3DL1 FGF3 NOTCH4 NPY5R CSF2 CCR8 FPR1 VEGFC FPR2 KL SELL KLRC2 CCL13 FGF5 CXCR3 GDF10 IL11 CAMP CADM3 BMP7 MST1R CADM1 NTS ULBP1 COLEC12 EFNA3 IL21 CD70 PTPRZ1 IDE ALOX5AP CCL19 NOTCH3 CD177 KIR3DL2 LIF C5AR1 NETO2 IL15RA CNTF ERFE CD38 TGFBR3 CD274 EFNB2 GDF7 OGN CCL26 RPS19 F11R CCR10 NTRK2 EPHB1 SLAMF1 HGF SST CEACAM5 CXCL5 CXCR1 BMP6 CXCR5 FZD3 SIRPA TEK CCL2 VEGFB CD1D SCTR ICOS PDGFD TNFRSF6B IL4 BMP8A MRC1 TNFRSF14 CD80 RYK ULBP3 CCL20 HLA-E MET EGF VIPR2 LILRB2 TNFSF13 FGF9 BTC GAS6 GUCA2B CX3CL1 VSTM1 CD34 CD40LG BDKRB1 ALB LRP1 CD83 GPR35 CD96 RSPO3 PLAUR CADM4 IGF1R CKLF IL7 KIR2DL3 TNFRSF4 CCL4L2 LCK AGTR1 RSPO2 TNFRSF25 WNT4 NGFR NECTIN3 CCR4 XPR1 AREG SEMA4D IL10 NECTIN2 SLC7A1 INSR DLL4 SMO KLRC1 DPP4 TNFRSF10D ALCAM FAM3B NMUR2 ERBB4 CSF1 FZD8 PLXND1 PDCD1LG2 PTGER4 ACKR1 ARF1 IL1RAPL1 PDGFRB KLRF1 PLXNB3 FGF7 CCL28 JAG1 MC1R ADGRV1 ITGAL IL15 EPHB3 CCL18 RAET1G P2RY6 GDF11 GUCA2A CELSR2 IL37 GHRL CEACAM6 EPHA2 CCL3L3 NTRK1 IL1A IL18 TNFRSF12A KISS1R ANTXR1 NRG1 TNFRSF17 SELE RXFP1 DAG1 GRPR AXL CCL11 SLC1A5 IGF2R TNFSF11 NCR3LG1 FZD1 CD24 CCL14 INSL3 PTPRS APLNR TNFSF8 GDF6 DDR1 ROR2 EPHA4 FZD4 CSF1R CD244 NTF3 ADCYAP1R1 CSF3 HBEGF ADGRG3 BMP2 GLG1 ACKR3 CD47 RSPO4 SIGLEC10 PILRA PTPRK CXCR2 FPR3 WNT5A IL34 ADGRG5 SCGB3A1 JAM3 GPRC5B CEACAM1 DSG2 VSIR FGFR2 PTPRR L1CAM SSTR1 FLT3LG SORL1 LGR6 ACKR4 CXCL12 CLEC2D EPHB4 MARCO RETN CD209 NPPC CCL15 FGFR4 EFNB3 DLL3 NMUR1 NECTIN1 SEMA3C LDLR CNR2 MIF INHBA FGFR3 CCL23 AGER SPN BDNF KLRK1 IL16 CCL8 BMP5 IL13 CCR7 FAM3C PDGFC CCR1 IL1B BMPR1A KDR KLRG1 EPGN EDAR IL33 IL17C IGFLR1 ADGRE5 SEMA7A SIGLEC1 NTRK3 TNFRSF11A KIR2DL1 ESAM EPHA1 CD200R1 CELSR3 SIRPG FLT4 CCN3 CD58 SEMA3F SEMA4C ASGR1 CR2 TNFRSF1A NTF4 CCL3 NAMPT LILRB4 CSF3R EPHB2 SELPLG FLT1 AIMP1 FAS IL19 TNFRSF1B ENHO EPHA7 MRC2 LEPR ANGPT1 TMEM219 GAL CXCR4 GCG FZD10 PTN SLURP1 INHBB TNF WNT3 CCR3 IL2 IL13RA2 NCAM1 XCL1 EGFR CCL7 IL6 GRIN2C OXTR TGFA KITLG SORT1

Column: 41467_2023_36296_MOESM6_ESM.xlsx-Supplementary_Figure_3D-gene
Caption: recruitment by CAFs in lung cancer, was highly expressed (Supplimentary Fig. 3D, Supplimentary Data **4**)  Supplementary Data 4
Genes (852): HAS1 GFRA1 UGDH PRRC1 ANKRD37 CCN2 SLC46A3 CTSK FN1 CST1 HLA-B FGD6 CTNNB1 CCN4 CALM2 PLXNC1 RNASE4 SQSTM1 UGP2 MGST1 FABP5 PRKAR2B LHFPL6 HSPB6 MRPL51 MXRA5 ABCA9 IL6ST S100A10 TFAM CADM1 SMARCB1 MYLK GBP1 SELENBP1 SERPINH1 BHLHE41 ADH1B KLF2 MINDY2 ABHD5 EDNRA MYOF SPTSSA MGST3 ACTA2 PI16 ATP1A1 ALDH2 NDRG2 TUBB4B SEC31A ST3GAL1 KIAA0930 CHN1 TWIST2 FARP1 ITM2A IER3 ATF3 TMEM100 FSCN1 HOPX IRAG1 EPB41L3 BMP1 HNRNPU SVIL MFAP2 SOD3 HTRA3 SHISA2 CALR ITM2C CNN2 CTHRC1 CAB39L LRRC15 GOLM1 LSP1 GRP FHL1 HOXB2 BTG1 SFRP1 DERL3 MT1A PROS1 RHOB MAP1B FOS NOTCH3 PGK1 ANK2 PAWR ADAM10 ID3 ADAMTSL4 PXDN RABAC1 CDV3 MARVELD1 GPC3 PERP FBXO32 CHRDL2 CAVIN3 PBX1 EVA1B ISG15 LGALS1 IGFBP6 PLSCR1 SGCE STAT2 CAPZB P4HA1 SLC6A6 WNT2 UAP1 ANGPTL4 ALDH1B1 CEBPB FCGRT GPNMB IGFL2 RNF144A IER2 SRSF2 DPYSL2 SFRP4 HES4 ARHGAP29 KDM6B YBX3 EGLN3 MYL9 LOXL2 TPM4 CCND1 CFAP69 F3 SDC4 LMO7 GUCY1A1 TUBB6 BAG3 HYCC1 PA2G4 EPS8 SRSF5 CBLB PTTG1IP LOXL1 RAB31 ZNF593 EPB41L2 PID1 PLS3 C16orf89 RUNX1 FGL2 IFI27 MYL6 EPYC MATN3 OSTC F10 BDKRB1 NOP56 CAP1 CHST11 MAGED2 DOCK5 ATXN1 HSPG2 TOP1 MXRA8 TENT5A TXNIP MTUS1 ITGBL1 CPED1 FXYD1 HMCN1 DYNC1I2 PTN DDX21 EDIL3 NRP2 CLU TMT1A LPP ACSL4 IGFBP5 UGCG ACTR3 TEAD1 FGF2 INSIG2 NAMPT B2M KANK4 SEPTIN11 TTC3 HAS2 A2M ILK MITF NT5DC2 APLP2 ACTN1 TNXB NUAK1 EEF1B2 COL10A1 CDON SLC16A2 SCRG1 CKLF NR4A1 SLC16A3 PER2 RDH10 IFITM2 PRDM1 FKBP10 GPATCH4 PDGFRB PALLD AKR1C1 HEPH SPOCK1 CPE GALNT5 COL8A2 CXCL14 TMED9 TAGLN PNRC2 RBP4 PPP1R14B TDO2 ITIH5 PLBD1 GSN NR4A2 METRNL NABP1 ZFP36 MYH9 PNRC1 MYC IFI6 MARCKS ENTPD1 GNPNAT1 SETBP1 PTK7 RERG G0S2 ACTB ABCA8 CCDC102B COL8A1 LMOD1 TMEM176A CARHSP1 FLNB TGM2 MBP SAT1 PODNL1 IGFBP2 NUCLEOLIN P3H4 SRSF3 PTPN14 AEBP1 LTBP4 MT1X NFKBIA CLIC4 FKBP5 HSD11B1 COL11A1 ABI3BP S100A13 C1orf21 TCF4 FGF1 PDLIM3 RSL1D1 LAMA4 CAPN6 EPHA3 GEM INMT TGFBR3 SDC1 XAF1 RPL23 SPECC1 MAT2A RIN2 VEZT NCOR2 HSPA8 SH3BP5 HIF1A CREB5 LXN SGIP1 EIF4A1 ITGA1 PPP1R15A MIF FOSB LMNA CILP CALU GNB1 TPM2 GTPBP4 STAT1 MICAL2 ITGAV NR2F1 TMEM176B SOD2 IGFBP4 VCAN KIAA1217 GSTM5 KCNN3 SLIT2 CD99 LPAR1 PCSK1N STEAP4 RAI14 APBB2 AP2S1 ITGB5 IL33 VMP1 FIBIN ANXA1 HIP1 QSOX1 FBLN5 MRPS6 GYPC MEDAG MYCBP2 CYBRD1 WIPF1 OAF EDNRB MSRB3 ATP2B1 PARVA BTG2 MMP11 PTGIS SERTAD1 AKAP12 PKM STK17B SUGCT COL5A1 ITGA2 CLEC3B SLC5A3 CHPF MT1M SPATS2L SERPINE1 MT-CO1 PLEC SULF2 CDKL5 RCN2 ATP5F1E RHOA SERPING1 PLPP4 SOCS3 NOVA1 ETF1 CFB ACTR2 TIMP3 ITGB1 KLF4 GPX7 ADD3 KDELR2 GARRE1 TMSB10 COL7A1 PMEPA1 COL1A2 GSTM3 IL32 COL16A1 CHCHD10 GAPDH LSAMP SPARCL1 CELF2 PDLIM2 SERPINE2 SPON2 JUNB SOX4 BACC1 SPTBN1 IFI44L NOX4 STX7 NIFK TSPO RASAL2 LBH GADD45A TCF12 DCLK1 SGK1 CTSC DENND2B FLNA CITED2 SRPX CXCL2 SULF1 RPL21 DPYSL3 SRGAP1 SERPINF1 NOC3L MFAP4 AHI1 SLC7A2 DSG2 FAT1 COMT OLFML3 MYL12A C1S HHIP GJB2 CD248 CEBPD ENC1 CCDC80 RARRES1 NICOL1 COL15A1 CRIP1 TSHZ2 MAGED1 RSPO3 GLUL CTSF FNBP1L COL12A1 GOPC STRA6 NFIX OGN FGF7 PCDH9 POSTN XBP1 ADAMTS1 CD34 DKK3 COL3A1 ENAH TNFAIP2 TSC22D3 CYGB PCDH7 PMAIP1 SLC44A1 PSMB8 TAX1BP3 PLAU RUNX2 JUND COL18A1 BRI3 NFATC2 FNDC1 PLAT ETV1 TLN1 AMIGO2 SCUBE3 CFD HDLBP PTGS2 BGN NTRK2 NEGR1 THBS2 NFE2L2 GJA1 WTAP SCUBE2 CCN5 EFEMP1 EIF1B LNPEP RPL7 SIPA1L1 C1QTNF3 NNMT TMSB4X HSD17B6 C11orf96 CDKN2B SELENOP SCPEP1 RALA RASGRF2 TUBB FRMD6 GALNT1 NPR3 SLIT3 CCL19 ZEB1 JUN ROBO2 RSAD2 FOSL1 PLPP1 OST4 LEF1 PRSS23 SDCBP SLC19A2 SEC23A PTGDS TGFB1I1 GSPT1 JADE1 HCFC1R1 C7 NFIA GFPT2 DCN COL14A1 EGR1 WDR43 MGP NXN PLIN2 HSPD1 STEAP2 RND3 MYADM C1QTNF6 ARID5B PPFIBP1 SMIM14 GNG11 HOXB3 STEAP1 TIMP2 CHRDL1 WNT5A STMN1 TXNRD1 AMD1 TCF21 ADAM12 RAB8B IGFBP3 MAP4K4 NDUFC2 GPX8 SERF2 PLOD2 EPHX1 SVEP1 PLPP3 FBLN1 CFL1 COLEC11 TFPI YPEL3 FOXO3 NBL1 TPM1 LRRN4CL KIF26B KIFAP3 RBMS1 ADIRF EIF5 KLF9 MBOAT2 PRMT2 CTSH DNAJA1 ABL2 TSPAN9 PDGFC RHOQ LMO3 PARP14 SEMA5A PPA1 H3-3B SRGN NREP DPT SEPTIN8 ANKH SH3PXD2A SLC4A7 MT2A STAT3 ATP5MC2 ADAMTS6 HLA-C GPC1 MMP19 LAMA2 INTS6 MFGE8 SSH1 HLA-A ALDH1A1 PREX2 TGFB1 CST3 CST7 ANGPTL1 ANTXR1 COL6A3 TFPI2 ZBTB16 PTPRC ARPC2 CTSL C5orf46 MAP3K20 PRPF38B STOM THBS1 LEPR ABCC9 PDLIM7 CCDC71L TNS3 OSR1 IGF1 CD276 EGR3 EBF1 UACA CD81 LGALS3 DAP CFH JCAD MME RCN3 LITAF CTSB DCBLD1 ACTN4 CH25H COL4A4 ITGA11 EGFR PRRX1 TSPYL2 PODN EEF1D CCL2 MICU1 PDGFRL TPT1 CD302 HNRNPAB OSMR PPIC COL1A1 INHBA NFKBIZ GNAI2 EPSTI1 SNRPD1 CALD1 MAF GPX3 PLAC9 SCN7A PIM1 NFIB TMEM70 P4HB TGFBI F13A1 IL1R1 PTX3 UNC5B SAMHD1 LRRC32 S100A4 ALDH1A3 ZFP36L2 COXFA4 PROCR TRIM59 SLPI FSTL3 TWIST1 CEBPZ FOXQ1 MMP23B CXCL12 MDK ENPP1 COL6A1 FAM114A1 COL5A2 BAX NR4A3 AZI2 RHOU ZBED1 PDK4 PDGFRA TRIOBP CAMK2N1 NCOA7 REV3L HSPB8 SPART CTNNAL1 TMEM158 TPST2 TMEM200A USP53 BCAT1 LAMP5 APPL1 ABLIM1 NFIL3 MCL1 SCARA5 RPS27L GPRC5A APOE EIF1 MMP14 CYP1B1 CMIP CSRP1 MYO6 CCNL1 KCND3 VCL RGS16 SRSF7 CDC42EP3 SSR3 LRRC17 REEP3 RGCC VEGFA HLA-DPA1 NET1 TIMP1 CTSZ PPIB ADAMTS12 SFPQ DDX3X ASPN PDLIM5 SEPTIN2 CDH11 ACTG1 PXDC1 AOX1 UBE2S FKBP9 SPRY2 LHFPL2 CD44 C1R DUSP10 EIF1AX CRISPLD2 NTM AOPEP FAP TPPP3 NDUFA12 SOCS2 NOLC1 CERCAM C3 PAM P3H1 ABCA6 HTRA1 TRIO NOP16 FILIP1 PSD3 ARL4C EMP1 NFKB1 VGLL4 DIO2 PLOD1 ISLR SIRAL2 ZNF106 ZMAT3 XPO1 PLTP ADAMTS2 NPC2 MIDN SPARC CNTN1 SPRY1 SYTL2 CDK6 SERPINA3 CRYBG3 THBS4 DDX5 CST2 MAFF DUSP1 CMTM3 FZD1 CD55 GADD45B TANC2 TNFSF13B PLA2G2A

Column: 41467_2023_36296_MOESM6_ESM.xlsx-Supplementary_Figure_5C-gene
Caption: recruitment by CAFs in lung cancer, was highly expressed (Supplimentary Fig. 3D, Supplimentary Data **4**)  Supplementary Data 4
Genes (771): IL4I1 SERPINB9 MPEG1 HILPDA WASF2 THEMIS2 ABI3 SERPINE1 FOLR2 RMDN3 TMT1A FRMD4A ACTN1 NFKBIZ ANKRD44 AP2S1 THBS1 PDGFC GOLIM4 MAX MAF LPIN2 POU2F2 CYFIP1 PSMA6 LSP1 GRK2 CYSTM1 BASP1 CTNND1 ABCC5 MEF2A CLEC5A GLS DOCK2 IGSF6 MARCO HLA-DQB2 GSTK1 PSMB9 C2 TACC1 FGD2 BST2 IQGAP2 CCL2 CX3CR1 GPR183 C3 KCTD12 TNFSF10 PIM1 SERF2 CCDC170 PREX1 CD86 AOAH PLIN2 P2RY13 TNF SLC40A1 IRF1 IL18 INSIG1 GNG5 TOMM40 MTSS1 REL PCOLCE2 BCAP31 HERPUD1 CPVL ADAM10 CD74 LY6E AIF1 TM4SF19 MERTK SLC25A37 CHMP1B NOP10 ANGPTL4 HCFC1R1 CD81 ATP6V1G1 ITGA5 MT1X PKM IFITM2 MATK MFSD12 TLR7 HBEGF GOLGB1 LILRB5 MMP19 ZNF385A C1orf162 C1orf54 LTA4H LILRB2 HES1 TNFSF14 CFP CTSC TBXAS1 TASL COTL1 LY86 CXCL8 NCF4 ZNF395 EGR1 ZFP36L1 ITGAV RAI14 SLC11A1 CAPG OTOA RASSF4 FMN1 ADORA3 AXL TLR2 ARHGAP4 LPL MT-ND1 ST6GAL1 PLA2G7 RGS1 ANXA2 TFDP2 PRCP HLA-DRA IER3 CLEC10A TNFRSF1A APOC2 AKAP9 RAB31 CCL20 SDC2 GPR155 FILIP1L CTSS LILRB1 IFITM3 ISCU HLA-DPA1 PLXNC1 FCGR1A NLRP3 GSTO1 GPR34 HLA-C SEC61G PLXDC2 JUNB EPS15 TCOF1 PLAC8 MACROH2A1 SERPINF1 OTUD1 PGK1 MTHFS PPA1 SUSD6 NFKBID MGST1 AKR1B1 EGR2 S100B HM13 CREM TMEM176A CTSD BTG2 CARD16 PRDM1 PSME2 BBLN CCL4 AP1B1 SLC8A1 RGS10 SMAP2 VEGFA RGS18 CST3 IFI6 PIK3IP1 ENPP2 PDXK TPM4 GLIPR1 ZFHX3 NAMPT CD163L1 CHCHD2 EMP3 LAMTOR5 ALOX5AP CCL3L1 RALA BBX PPP1R14B MGAT4A VMO1 IL10 TMEM176B SH3BGRL3 TBC1D2 HK2 NFE2L2 EGLN3 RESF1 SLAMF8 CD72 TMEM38B EGR3 CD109 HAMP PLAAT3 ANKRD28 HNRNPA2B1 GBP2 HEXB HLA-DRB5 FYB1 PICALM HSPB1 CD93 HCLS1 NCF2 CD209 CSTB CALM3 HLA-DQB1 MCRIP2 SFMBT2 SLAMF9 ADM CNIH4 F13A1 TCEAL9 IFI30 RAB32 HSD3B7 CREBL2 ZFYVE16 SNTB1 MGST3 GIMAP1 FCGR2A TSPAN4 DSE IER5 PTGER4 CHIT1 NFATC2 JAK2 MBNL1 ACP5 ME1 ARL4C CSF1 NCKAP1L FAM162A PHACTR2 OSBPL8 CYRIA SGPP1 ITM2B CYB5A PKIB C1QC SCIMP RTN1 TALDO1 FUCA1 LAP3 SESN3 S100A6 SQOR RGL1 MS4A7 YBX1 SWAP70 AP3S1 SRSF7 VAMP5 VCAN SDC4 MRPS6 NUPR1 C1QA RPS23 CD69 GBP5 IGFLR1 MIF IGSF21 CTSB FGD4 TDP2 ADAP2 PSMA7 C3AR1 PTPRC CD83 JPT1 NDUFS5 FDX1 CEP350 NR4A2 NFIC VOPP1 SPP1 DHRS3 RNF144B CHD1 EPB41L2 CTTNBP2NL GPI FABP3 RETN PDE4B SMARCA2 DST P4HB ADAM28 PLAU PGAM1 SGK1 ATM PMAIP1 CFD DUSP2 RGCC MNDA EMP1 RRAGD TGFBR2 HLA-E ELOB TPI1 RNASE6 FCGBP MS4A6A GATM CD302 SEMA4A RAC1 RAB13 COLEC12 MGST2 GAL3ST4 EIF4A3 BCAT1 NABP1 STOM INHBA GUK1 UPP1 CLDN1 ATP13A3 CXCL12 CCL13 C5AR1 NAAA ADA2 AHR ZNF331 STAT1 CXCL9 SELPLG CD84 ETV5 QKI CDKN1B TM9SF2 CD68 COXFA4L3 ENO1 SERPING1 DUSP1 CMKLR1 MYCBP2 CREBRF TNS1 YWHAH PIK3R1 SATB1 PDK4 ST8SIA4 TIMP1 FCGR3A FN1 MT-CYB LYN SCD DAPK1 APOC1 NCOA4 STAB1 CEBPD GPNMB FGR UCP2 FCHSD2 RNF213 MXD4 NR4A3 CD82 SYNGR2 TTYH3 FMNL2 LYSET FTL ARRDC4 TUBB LGALS2 TUBA1C MAFB DAB2 SDC3 NMB SAMSN1 ZNF141 SNX10 CD36 MT-ND3 OLFML3 PAK1 DYNLL1 C1QB ELMO1 FAM20C CXCL3 MMP9 CALHM6 CSF1R CLIC2 CSF2RA TMA7 ERO1A SLC2A1 GBP1 INPP5D CCL7 GAS6 JAML RCSD1 HMGA1 CD14 ZFP36 P4HA1 SLC1A3 JDP2 SOAT1 GIMAP7 CLEC7A ALDOA DNMT1 PIK3AP1 ZFP36L2 FOXP1 PRKACB HPCAL1 ATF3 PPDPF PNRC1 EPB41L3 ATP5MK FCGRT FLT1 HCST GIMAP4 TCF4 BCL2A1 EPS8 GIMAP5 LAMP1 SESN1 MCL1 APLP2 LTC4S ITPR2 PLTP GPCPD1 HLA-DRB1 SRGAP1 SCPEP1 FCHO2 RPS27L TNFAIP2 EMP2 A2M CMTM6 CTSL SRSF5 FNBP1 FOS AGRP FNDC3B FRMD4B CLIP4 ARLN SGPL1 FNIP2 OGFRL1 EML4 CHI3L1 IL2RA TMEM167A CST6 RAB5IF S100A10 PLD4 AP2A2 HNRNPU CYP1B1 TNFAIP3 GLUL EREG VAT1 NUB1 HLA-DQA2 HLA-DQA1 TLR1 CEBPB CD164 CD44 CAPZB SLC25A6 MARCKS PGD RHOG MT-CO3 SPINT2 SLC9A9 CCNH PELI1 ANKH RAB42 SAT1 TYMP TXN BEX3 SPRING1 PLP2 GPR65 ATP6V0D2 CPD PLAAT4 CPED1 BZW1 SARAF MEF2C ANXA1 SIGLEC10 RANBP2 TSPO RASSF2 CALM1 DOCK4 ATP6V0C HLA-DOA FPR1 CYBA FOXN3 IL10RA ZFAND5 CXXC5 SLCO2B1 NR4A1 CXCL10 S100A11 OLFML2B TREM1 FLNA CORO1C ELF1 RB1 PLPP3 PTMS NASP FOSB GIMAP8 SEC14L1 VSIR BMP2K EIF4EBP1 VKORC1 SLC2A3 USP9X SRGN ARL6IP5 LST1 EAF1 GRB2 IFI16 VDAC1 SASH1 SPRED1 IFRD1 MT-CO2 SAMHD1 ARGLU1 PLOD2 AKAP13 ENO2 IER2 FPR3 SPARC PLAUR DDX5 CD163 LGALS3 TMEM91 GBP4 DDX3X ATP6V1F HLA-DMA FKBP5 ANPEP ATRX SULF2 GZF1 HTRA1 ATP8B4 RNF149 ATP5MC3 NDRG1 TGM2 IL3RA ADAMDEC1 GADD45B CD38 RHOB ANXA5 DDX24 RHEB ITGA4 PRMT9 FTH1 LCP2 LDHA GAPDH BCL2L11 TSC22D3 MAN2A1 GNAI2 STXBP2 UTRN H3-3B FBP1 KLF2 TSPAN33 SAP30 CD9 AK4 WWP1 MAN2B1 BNIP3L EBI3 CCDC50 ICAM1 RGS2 ARHGDIB CD63 S100A9 ID3 HLA-DMB PPARG PRPF38B MFSD1 YBX3 CCL4L2 ENTPD1 ITGAX SLC4A7 CAMK1D MT-ATP6 MS4A4A MYO5A CLEC4A G0S2 NUDT16 CORO1A SLC46A3 PPIF S100A8 S100A4 MT-CO1 IL1B COX7A2 OLR1 ELOC GCHFR NDUFB9 ATF5 KLF6 IL1RN CPM MXI1 HLA-DPB1 TAMALIN LGMN CYP27A1 SNX6 PARP1 CIRBP OTULINL ATP1B3 UBL3 USP53 TXNDC17 BAZ2B STK17B IL13RA1 KLF4 IFNGR1 SEMA3C IGF1 VIM EMB DPYSL2 SELENOP VPS13C RAC2 HIF1A SECTM1 CES1 EEF1A1 LGALS1 OST4 KCNMA1 FABP5 GLIPR2 PTPN18 TNFSF13B AQP9 BNIP3 LRPAP1 CD52 FGL2 CIITA SLC43A3 CD4 LPAR6 SLC25A19 NAIP CELF2 MT1G MAT2A NUDT3 SIPA1L1 SH2B3 ARHGEF6 GM2A ARL5A CA2 CCNL1 MYL6 MCEMP1 PHLDA1 GBE1 BRI3 STX11
